Gene lists read by software from the paper's tables and supplementary files (Rummagene). Names were converted to human gene symbols, whatever the organism studied; row order is not kept.

Genes (89): ACTB, APCS, B2M, C3, CASP1, CCL2, CCL5, CCR4, CCR5, CCR6, CCR8, CD14, CD4, CD40, CD40LG, CD80, CD86, CD8A, CRP, CSF2, CXCL10, CXCL8, CXCR3, FASLG, FOXP3, GAPDH, GATA3, HLA-A, HLA-E, HPRT1, ICAM1, IFNA1, IFNAR1, IFNB1, IFNG, IFNGR1, IL10, IL13, IL17A, IL18, IL1A, IL1B, IL1R1, IL2, IL23A, IL4, IL5, IL6, IRAK1, IRF3, IRF7, ITGAM, JAK2, LY96, LYZ, MAPK1, MAPK8, MBL2, MPO, MX1, MYD88, NFKB1, NFKBIA, NLRP3, NOD1, NOD2, RAG1, RIGI, RORC, RPLP0, SLC11A1, STAT1, STAT3, STAT4, STAT6, TBX21, TICAM1, TLR1, TLR2, TLR3, TLR4, TLR5, TLR6, TLR7, TLR8, TLR9, TNF, TRAF6, TYK2
Column: pone.0228531.s001.docx-0-Symbol
Caption: following exposure to S. thermophilus 285 compared to control PBMC (Fig 1, Table in **S1 Table**)  List of the innate or adaptive genes and housekeeping genes; their symbols, full name and description that are investigated in in this study.(DOCX)  Click here for additional data file

Paper: PMC7012395
